Paper: PMC13753672 (part 49 of 61)
Source: Rummagene, which extracts columns of genes from supplementary tables. Genes are given as human symbols even where the study used another organism, and not in the table's order.

Column: PTR-40-6154-s001.xlsx-Sheet1-Unnamed_162
Genes (2291): CYC1, THAP7, BLVRB, TFPT, RNH1, GEMIN5, UTP18, RHEBL1, TMEM202, HELQ, SLC12A9, UTP15, RRP8, NECTIN2, CDCP1, SART1, DNAJC2, CCDC87, UBE2G2, AASDHPPT, IRS2, SIRAL1, SLC31A1, PSMA5, GSTA2, RBM42, IFFO1, EIF3B, MRPL20, TSR1, HILPDA, HAVCR2, LSM3, BAG3, GABARAPL2, TRIT1, PYCR3, MC1R, PAIP2B, EXOSC2, AFG3L2, RNF8, ARL8A, ICMT, SHB, LTV1, DNTTIP2, CCDC85B, TAF7, ALOXE3, TUBA4A, ACSBG1, NFATC2IP, HOXB4, ATG12, DYRK1A, TNFRSF21, IDH3A, DVL2, AKAP10, MGAT1, PLEKHB2, RPLP0, DGCR8, UTP4, ARF6, SFT2D1, NARS1, RPP40, RPS17, ACADL, ERN1, EEF1AKMT4, RPL7L1, MTF1, RPUSD1, PHAF1, AAGAB, RAB20, SLC35E3, EAF1, POLR2J, LAPTM4B, CAND1, ATP6V1B2, RPL4, HSPA1B, FASTKD3, AMFR, FAM50A, ATXN7L2, UTP14A, SNRPD1, TERF2IP, ZSWIM1, MPHOSPH6, ABHD3, STARD5, TREML4, TAF1C, DENND5B, ARHGAP22, STK17B, QTRT2, ACOT7, MTMR3, ZBTB9, COMMD2, GPX4, DDX27, OLFM1, POLRMT, TOE1, UBE2J1, SRP68, YJU2B, NOP16, ZFAND5, U2AF2, NOP14, IFI30, OVCA2, DUSP5, FRMD8, RIPK1, TEN1, P2RY2, RPL34, SRFBP1, AGAP3, NCKIPSD, TMA16, STX1A, CNTD1, RPS3, TMEM120A, REEP6, SMYD3, CCT2, INO80E, TAF10, DRC9, NPLOC4, FZD3, POLR1D, VMP1, FBXO33, SGTA, HBEGF, FXR2, RBM18, MAX, TRMT2A, NUDT9, SERTAD1, ZC3HC1, ASGR1, SLCO4A1, TTC1, TNFRSF1B, KCMF1, HSPE1, SF3B4, TMEM267, SLC20A2, RPLP2, PEBP1, CD274, DUSP10, ORC4, EIF1, LRIG3, TFCP2L1, ARV1, IFRD1, BRD2, DIP2B, MED18, B3GNT6, NDUFAF1, ALG1, PHOSPHO1, SF3A2, BLOC1S3, IRX2, MPHOSPH10, MFAP3L, CDK2AP2, ATP6V0C, TLE1, MRPL38, CYCS, RSL24D1, DNAJB4, TEX30, MACIR, CPSF4, ZNG1A, POLR1B, PHB1, RPS21, PSMB7, SIRT7, ADPRH, NOL10, THOP1, GDPGP1, HSP90AA1, PLCXD1, RBM15, KDM1A, HSPA9, CSRNP2, MOB2, NEK10, ABCF2, SLX9, SCML4, MAFG, UFSP1, BRME1, LCOR, SETD1A, MTFR1L, NKAIN1, SNX7, ERH, ATF3, PHYHIP, TOR1A, HMOX1, KDSR, OTUD3, G3BP1, SGPL1, ACTR5, MCM2, CHD7, PRPF38A, BUD31, MAPKAPK2, SLC16A11, CDK9, JTB, MLX, PPP1R16B, PLET1, JAGN1, DDI2, CHMP2B, DGKD, CIART, SYF2, BPNT1, NPPB, PHKG1, TTLL7, PAX3, SLC35H1, PITHD1, PKDCC, NOCT, CDC34, GAREM2, VPS37B, ENOPH1, USB1, VEGFA, SPRR1A, MRPS6, HMGB2, AZIN1, PSMA6, RPL35A, NIFK, RTCB, RRP12, DNAJB1, RPL37, WDR55, PISD, SART3, E2F6, TIGD3, BAP1, LRRC14B, DDX24, TNFRSF10B, PPARGC1B, RRN3, RNF19B, TIPARP, MYBBP1A, SIK2, FRAT2, GPRIN2, LSG1, DNAJC11, DNAJA4, MAD2L1BP, ATG14, DTWD1, CCT8, MORC3, WHAMM, PSMC3IP, RBBP4, TMEM60, SDCBP2, FIZ1, PEX14, SLC39A7, ITPRID2, NOM1, DCUN1D2, PGRMC1, H3C11, COPS8, HSPA4, BCAP31, ATXN7L3, CMAS, SLC19A2, SBK1, RPS15A, BUB3, HCCS, RBM48, ZSCAN20, PSMB5, UVRAG, SLC20A1, USP10, SHTN1, HYAL3, CCDC43, ATP6V1A, SCN4A, GTPBP3, SIN3A, FTH1, VAPA, MCMBP, PIP4K2C, PSMF1, DUSP4, JUNB, MUS81, TRMO, CTR9, GORASP1, MMP3, MACROH2A1, FRG1, ZNRF3, CTPS1, EEF1G, CSTF1, ENTPD5, TOLLIP, RHEB, LSMEM1, MAD2L2, MEF2B, SEC13, PUS7L, PSMB3, EEF1B2, IL4R, RAD9A, PRMT3, KAT8, GRHL1, RNF183, DCUN1D5, PRR7, NPHS1, ATOX1, EIF4A3, TIPRL, PSMD11, DOT1L, ZBTB39, MIER2, SLC6A8, DDX39A, SAT1, TMEM179, NUP98, PLIN2, RETREG3, TPRA1, SHLD3, NAF1, UBE2Z, PSMB4, OSTM1, FITM2, ALKBH4, DCTPP1, NOP56, RAMP3, SRM, MRPS18B, PRPF4, RHOD, CCM2, ATP1B3, PLAA, STOML2, HSPB8, MYD88, CITED1, IPO5, TP53, IMP4, NRF1, RIOK2, SAE1, SDAD1, GML, MIS12, RABGGTB, TIMM8B, TRIM36, SPIRE1, TAF4B, GET3, ADSL, ZKSCAN5, RPL29, PHGDH, TOP3A, SPNS1, FOXRED1, GRK2, ORMDL3, RNF225, FBXO22, UBE2A, POLR2E, SCAMP3, SLC25A19, PPP1R12C, EAPP, NEDD8, MCM6, ALYREF, ZNF394, WDR74, MAP2K3, LEPROTL1, HNRNPC, CNPY3, RBM45, SHQ1, RUSC2, BLOC1S4, THUMPD3, SAP18, PLK3, OIT3, MRTO4, LITAF, ELP1, RBM14, GABARAP, SLC16A10, METTL13, THAP1, CIAPIN1, LRRFIP2, CEP20, SLC1A4, SIX4, UBTF, FNBP4, GPR19, RSL1D1, SNW1, DNAJA1, NPC1L1, DNAAF2, ABHD4, DNAJB13, UQCRH, SLC25A30, HNRNPLL, SENP3, FGFBP1, CHCHD1, GNL2, ZCCHC2, SLAIN2, MSANTD3, GARIN1A, CCT3, SLBP, SERPINI1, SPRING1, CD300A, TEAD4, JPH2, AKIRIN1, PRPSAP2, CTSB, CCDC124, NRBP1, TRIP10, NOL9, QRICH1, CDC5L, CYSTM1, MMP13, SAC3D1, SCAMP1, MAPK6, AMZ2, EIPR1, VPS33A, GLMP, SHMT1, GSTA1, POMP, ZBTB17, OTUB1, RPL14, PDCD5, TRMT10A, DUSP1, SLC16A13, LAMP1, CDK17, TTI2, BSCL2, EEF1AKMT1, USP39, INIP, RPS28, ZBTB48, UPP1, SAYSD1, ERCC3, TIMM29, SHLD2, TOB2, PGM2, SLC7A6OS, SF3B6, PLPBP, DDX20, RUMY1, OSGIN2, OSGIN1, NECAP1, RPS29, TOMM34, EMC6, MREG, AFG2B, MDM2, YPEL5, WDR59, GTF2F1, BBLN, GADD45B, ZMYM1, SCYL1, NIBAN2, TOX4, BRI3BP, RPS13, RNF7, RPL30, AMPD1, PRMT6, CNNM4, DERL1, SLC41A1, NYX, CYTH2, GEMIN2, DNAAF5, TFIP11, SEC11A, UQCC2, KCTD19, KRT8, RACK1, GTF2IRD1, TATDN2, COX14, BAX, DHX30, TIMM17A, ALKBH7, PNPLA2, SRXN1, CTSD, NME1, RUVBL2, GNL3, SCO2, STK4, CSNK1E, MTIF3, TMEM201, UHRF2, BAZ1A, UBE2I, PGAM5, GRSF1, BOLA2, RASSF1, GRTP1, MRPS7, GPS1, GLA, GMPS, PSMA1, RPL13A, ABI3, TXNRD1, TOMM70, M6PR, PDCD2, WDR12, NAA25, SLC25A33, KIF2A, PTGS1, KANSL2, MTMR2, GGA2, DYNLL2, CDT1, RPL18A, GADL1, MSH6, DNAJA2, RCE1, NXT1, RPL17, PARS2, ZBED5, SLC39A6, LMTK2, H2AJ, TIMM23, HSPA8, RPS5, SINHCAF, ZGPAT, CACYBP, MTFP1, IL1A, NT5DC3, ASCC2, TXNL4A, TBC1D10A, TMEM185B, IER3, YAF2, TTC27, INTS13, TMEM91, TMEM38B, GTPBP1, MYC, POLE4, SEPTIN1, EPHA2, ALS2, HNRNPF, CSRNP1, ZFAND2A, ABCB9, PARVG, SLC25A5, VGF, PPIE, COMMD8, CDPF1, ITPRIP, SLC35F6, TTYH2, INO80B, PARL, HRAS, MTHFD2, MANF, GADD45GIP1, SLC17A5, TNFAIP2, MEP1A, PUF60, TMEM50B, TAF1A, CTSK, GLRX5, DOHH, BOLA1, SKP2, OGG1, KLHDC4, CD63, HYOU1, RPS25, B4GALT7, XDH, EDF1, WFS1, RPS27L, YTHDC1, ERCC8, HNRNPAB, MRPL49, HBS1L, RPS27A, TFAP4, TSPAN5, PLK2, ZFPM1, UCK2, FOXK2, NSUN2, TNFRSF12A, WDCP, PNO1, GPRC5B, GNPDA1, DND1, CDH24, NT5M, CYP1A1, IL12RB1, ARPC5L, CPM, EXOSC3, NELFA, PSMG4, MMD, PLCD4, GLUL, PATL1, KNOP1, KRT16, TRMT44, POLR1E, BRF2, FAM221B, SLC43A2, DNA2, SF3A3, PRPS1, SLC61A1, EIF6, RANBP9, SMNDC1, VPS50, TBL3, POLR2F, PLEKHA3, CDK5R1, CACTIN, CBR3, CLN8, ZBTB24, STX6, RPL5, BLOC1S2, UQCRFS1, POLR2G, PDXP, RPP38, RASGRF2, MCM10, KATNA1, RPS27, MUL1, PFDN4, DUSP9, VPS26C, ZFAND3, DDIT4, ITPRIPL2, MCFD2, CEP43, PTRH1, BAAT, URB1, PDXK, PRKRIP1, MRPL18, PSMA7, NR1D2, BAG1, DDIT3, TOR2A, SPMIP11, PLEKHF2, HSPB1, GTF3C4, ARL4C, ITPKC, ATP6V1H, ATP6V1G1, GRAMD2B, TOMM40, TMEM33, TACO1, ESD, DCAF12, UBQLN4, RHOC, RPL39, SLC5A5, ACOT13, UBB, PDHB, DTNBP1, LIX1, PHF5A, PPP6C, INTS14, ORMDL2, DDX41, RNF121, GSTA4, NUP50, PPM1B, TIMM10, YTHDF2, DHX8, TXNDC12, EXOSC4, SLC16A6, PPP2R2A, RENBP, ZSCAN12, AKR1A1, WDR89, NVL, DUSP3, EID3, GSS, VCPKMT, CRKL, WDR33, TRIM27, BCCIP, TRAF2, NECTIN1, CAMSAP1, RPL15, PEX13, UBC, CNOT8, INTS11, UBFD1, DPF2, RDH13, COLEC11, ZSWIM4, NOC2L, REXO4, CCT4, DCAF1, SZRD1, MTCH2, EFNA1, GGPS1, LIF, RCC1, CTSZ, KLF5, CDR2, TALDO1, NIPA2, RPF1, PPA1, TCAIM, PDE12, RPP30, LGR6, AAR2, LZIC, NCBP3, HAUS8, SLC4A1AP, VPS29, MANBAL, NSMCE4A, CDKL3, FNIP2, RPL9, TSKU, FAU, ZFP30, NLN, PPTC7, APOH, P2RX7, TTN, EFCAB6, CSF1R, TBR1, PLEKHM1, NUDC, ELOVL4, ATP6V1D, MAGOH, C1QBP, SDHD, ADGRA1, TBC1D15, PWP1, WDR46, IRF2BP2, SNRPA1, CCDC116, TMEM115, TMEM11, DCAF13, TCEANC2, CUTA, MARCKSL1, SH3BP2, GRHL2, MRPS22, CLPTM1, GTF2E2, ECSIT, ANAPC16, LSM12, SLC39A10, CRCP, APEX2, ALG3, GPC1, CDCA7, CISD1, RFWD3, PDP2, HSP90AB1, SNRNP48, CXCL10, CBLL1, FOSB, TMEM192, CEBPA, LZTS2, YRDC, LBHD1, SPR, SMG5, ABCC2, RALB, FBXO30, FBXO34, PRMT5, ABCF3, WDR20, MB21D2, MFSD2A, LRFN4, LPIN2, CDC6, ELOA, CNBD2, DNMT3L, RANBP3, GTF2E1, CCDC117, PSMC2, FBXO47, RPL36, EIF2B2, FURIN, NOA1, MAST1, RNASEK, PPP1R15A, SLC35B2, DYRK3, TRNP1, TSEN54, IPPK, YARS1, TJAP1, USP31, CALR3, CTNS, FBL, MRPL3, PRSS36, RBM34, MAFF, RBMX2, RNF115, RANGAP1, CD9, MTFR1, GALNT10, NIF3L1, NSFL1C, NDUFB1, MAP1S, HVCN1, ZBTB21, PPAT, GAK, REPS1, FOSL1, CLK3, CCT7, SQSTM1, EFTUD2, PFDN2, RPL27A, IQCB1, FAM89B, MTRR, ZCCHC10, CLPP, CREM, NMT1, CEBPB, PHF13, TWNK, BRI3, METTL6, FCF1, SUMF2, ALDH8A1, CDV3, TMCO4, COPRS, TAF9, HAGH, SMOX, ATIC, MRPL43, KLC2, MED26, MRPS2, H2AZ1, APBA3, PACC1, PGP, NOLC1, RAB43, TRAPPC13, PLA2G12A, ZFTRAF1, SPTLC2, FASTKD4, EFNA2, CNDP2, DDX31, SMURF1, PDZK1, POLR2H, EIF4EBP1, CIPC, INPPL1, DMRTA2, IGHMBP2, MRPL13, RAB5A, ATG2B, NR4A1, UQCC1, HSPA4L, TCP1, ABCB6, TBPL1, KBTBD4, PPP1R3F, CERS2, HBP1, DDX18, CWC25, DHX38, DNAJB11, ORAI1, DHFR, EIF4E, ZC3H10, RRP9, MRPL32, TAF5, SPSB3, RBX1, EMILIN2, H3C15, NQO1, PINX1, RRP15, ZMYND19, LHFPL2, MCM7, HYAL2, ERCC5, MYDGF, HKDC1, FARSA, PVR, RWDD1, GADD45G, TOMM5, EMC3, PPP2R1B, USPL1, LARP1B, UNC45A, RPL32, ZPR1, EPS8, LLPH, MTRF1L, CREG1, GFER, CHCHD4, EIF3F, ATP6V1E1, TRIM37, TRMT6, MCL1, PPAN, B3GNT2, MTX1, PPM1D, SNRNP40, DNAH2, SERPINE1, XPO1, KCTD20, FEN1, NUP188, VPS18, DLGAP1, GP5, PRUNE1, CAT, SNX11, MFSD1, SMG7, PPME1, PRPF3, CLTA, COQ10B, SNRPB2, IPMK, CCNF, PAK1IP1, TEX264, RWDD4, PCID2, RPS12, KAT14, ABT1, SLC66A1, TIMM13, CSTB, ATP6V0B, GSTA3, NUP43, RFXANK, QRSL1, RUNDC3A, ZWINT, HAT1, RARS1, HIRA, WDR81, SCNM1, MRPS30, BROX, BHLHE41, RNPS1, MIEF2, GEMIN6, OLR1, CAGE1, SLC30A1, OPN3, VPS26A, PUS1, SLC10A3, ZBTB2, FBXW11, ITGA7, HSPH1, SNX30, MTA2, JOSD1, WDR18, TXNDC2, SMAD7, MED27, SRPRB, MRPL12, MKKS, RND1, HSPBAP1, LY96, ME1, POLR3E, PPM1F, PSENEN, RPS10, PSMB6, PLEKHG6, PPP1R8, BYSL, RAN, TRIM17, UAP1L1, SET, BTBD18, PEPD, PDHX, DPP7, PLAUR, NOC3L, YARS2, RND2, APRT, ZNF18, LONRF1, MICU1, PIGM, MED29, PPP2R5A, PRDX1, RIOX1, QTRT1, SLU7, TCN1, HK2, YTHDF1, RPS14, EMG1, PRDM4, SLC23A3, TPT1, AGPAT5, MEMO1, FAM180A, NXF1, MRPL10, ZFP36, FLCN, NFKBIB, WRAP53, MAOA, RIPK2, HSF1, DNAJB2, DBR1, MED4, RPL28, EEF1E1, DEGS1, SKP1, SIMC1, SERAC1, ADGRA3, ATP8A2, NHP2, PSPH, MCTS2, CTSL, WDR5, RHBDD1, RGS16, BID, KTI12, RPS6KL1, STAB1, SEPHS2, VASH2, VCF1, SGK1, SURF6, CLNS1A, EMC8, NGF, ATL2, POP5, CEBPZ, RNF25, FAM53A, SLC35E4, RPS19BP1, GSR, ARF1, HDHD5, EHD1, GZMM, PRMT1, GRPEL1, PIP4P1, PA2G4, MRPL46, METAP1, RAB40C, DBF4, CCDC51, UNG, NR2C2AP, GRPEL2, BANP, TRIB3, SLC15A4, GSTP1, ITGB7, KLF16, GTF2F2, RRAGA, LYSMD1, PDLIM1, PGAM2, ZNHIT3, NACA, WDR3, SLC68A1, GDE1, HARBI1, CATSPERD, STX3, DCUN1D4, GCLM, PIM1, GPKOW, LAP3, ZFP69, TMEM248, APOE, ZSCAN25, PLEKHO1, TMX2, KCTD13, CX3CR1, WDR45B, DDX47, ASF1A, SEMA7A, USP3, SLC15A3, CHRNB2, LRRC8D, TMEM116, FAF1, NAA80, CERS1, VMA12, DNAJA3, SLC6A9, HOXB2, SGTB, RPA2, DNPH1, CAMLG, BTBD10, WIPI2, RBM17, UPF1, GDPD1, ZBTB3, MTTP, SLC2A3, CBFB, SERPINF2, DUSP2, PSMA4, ETHE1, CSNK2A2, KBTBD2, OAZ1, SRPK1, SNX3, PMS2, KCNJ14, TAGAP, ATP6AP2, SRP9, ATAD3A, SNRPD3, YBX3, UCK1, RBM38, CHPF2, GDNF, CEP76, EDC3, TMEM39B, VAT1, EAF2, PCGF6, SCO1, SNX8, BAIAP3, FBXO38, CNPPD1, RPL7, GTPBP4, PRAM1, MON1A, KLHL11, CELSR1, TUBB4B, DTX2, SLC16A1, MCM3, HSCB, PYCR2, TECTA, PHLDA1, HMGA2, AK2, RPS18, ZSCAN21, SLC48A1, NME2, TBCA, SLC5A6, PPCS, DNAJC8, GPANK1, SDE2, FLYWCH1, ARIH2, GABARAPL1, NASP, PSME3IP1, TPD52, BCAS2, TOR1AIP2, HOMER3, NDUFAF6, VPS11, LUC7L, MARK4, DMAC2, DKC1, PTGR1, RPS6, PSMD13, BUD23, CHCHD2, RBSN, COMMD6, USP28, TDRP, POP7, DNAH10, IL36G, RPL41, ILF3, TARBP1, N4BP3, POLR2C, SRSF7, TXN2, AHSA1, CLP1, BCL2L15, CWF19L1, CDIPT, TXNRD3, GIPC2, CRIPT, PRR13, ATP6V1C1, RPN1, PSME3, MRPS11, WDR36, LRRC47, FTL, CNBP, TSLIG3A, ATP13A4, EIF5, AKT1S1, CNGA3, GADD45A, WDR53, GOT1, BTG1, BOP1, USH1C, RAB3IP, NDFIP2, TMPPE, SLC38A7, HSPA5, NDUFAF4, DCAF10, RCC1L, SLC19A1, DOC2A, MRPS31, ARL4D, ACTL6A, SNUPN, TMEM41B, TBKBP1, ASB6, PSMB2, PFDN6, NOMO1, DDX23, GFM1, KLHL2, CRYAB, UBE2K, IL33R, KLF10, LIN52, GINM1, PSMD1, ALKBH1, TEX10, GRIN3B, ORC1, ATF4, PSMC1, H4C1, HSPA1A, ALKBH5, LRP12, EIF4E2, PSMC5, MTERF3, ATP5F1B, AFG2A, POLR1A, TRMT10C, GCSH, PPDPF, GTPBP6, HPX, POLR3A, KLF9, CARHSP1, NIP7, RXYLT1, PIM3, RFXAP, SLC35B1, NAIF1, PEDS1, TENT5C, NOP2, EIF4A1, GBA1, MMP10, DEDD2, MINDY1, PRSS16, SIAH2, THAP11, LIN37, GRN, DNAJB9, AARS1, RPS19, PSMD8, POR, U2AF1, SNIP1, PWP2, USP14, HGSNAT, ST6GALNAC4, ZFP64, PIGF, RIOX2, B3GALT6, RPS11, FKBP4, WRNIP1, AHCYL2, LAT2, PTGS2, ANKMY1, NKPD1, EIF5A, RBM15B, EIF2B4, MKRN2, CD68, POLN, YKT6, CDC37, RBM27, ANAPC7, DUSP12, FLVCR1, CDKN2AIP, WNT9A, RASGEF1B, CLBA1, HGH1, SMN1, POLR3D, NEU1, FZD8, MAP1LC3B, MAP1LC3A, VPS45, OTUD6B, NUDT16L1, MORF4L2, PTP4A1, KAT7, FBXO28, AVPI1, KLF11, RPL35, LGALS3, ATP6V0D1, HIF1AN, NOP9, NOL6, NLE1, NFE2L2, SMG8, PMM1, PELO, IMMT, GNG8, PYGM, NDUFAF2, ATP5MG, SLC25A25, MED6, PLA2G4A, ATP6V1F, LRRC24, LAYN, EXOSC10, MED28, NUPR1, C2CD2L, SLC66A2, NAPA, AVEN, SGF29, SAP30L, CTU1, TLCD2, UTP3, GET4, TUT1, NAA16, WRAP73, FERMT3, OPTN, PRKAR1B, LRRC41, PARVB, EEF1A2, CHAMP1, HSDL1, LEMD2, RRP36, NEDD4L, GHITM, CMTR2, BZW1, PIN1, MRPL9, PHAX, PTGES3, TGIF1, BRPF1, NHLRC3, SERGEF, PSTK, SAR1B, API5, MED10, HMGCL, PSMD14, RAB31, CHTOP, HMGA1, PKM, ADRM1, URM1, IMP3, TIMM50, SMU1, ORC6, ME2, BCL7B, TENT4B, ZSCAN10, EXOC3L1, BATF3, PGD, TRMT61B, CELA3B, ARMC7, JADE3, MRPS18A, ESAM, DCBLD1, FAM220A, HIC2, COG8, KLHL21, RTCA, NR1D1, EBNA1BP2, PFKFB4, UBQLN1, NPC1, MED19, UBAP1, ELAVL1, CHIC2, EIF1AD, SIN3B, CDC42SE2, UQCR10, H2BC12, EPDR1, METRNL, PLRG1, RNF185, AATF, RPL26, SOD1, TUFT1, ACKR2, AIP, PIP5K1A, MRPL35, MRPL47, WBP2, ORC2, ATG16L1, PHF23, WDR75, UBTD1, RBM8A, RNF114, HEATR1, LRP10, CNOT11, CCL25, TMUB1, HUS1, MFSD11, SPRYD7, SLPI, LARS2, IST1, INTS12, DPH2, TAF6L, ODC1, IER5, METTL16, BTNL9, EXOC3, NUP54, RNF149, CDKN1A, PDPN, RPS20, TAMALIN, TAF5L, ZSCAN18, SARAF, PBDC1, WEE1, THOC5, HTATIP2, ABCF1, RPL18, GSTO1, TSEN15, RETREG2, CCDC86, FDX1, UBL7, CGAS, ARFGEF2, MED22, DIMT1, CDC25A, LGALS8, TOM1, CMTM6, ABHD10, GSTO2, ZSWIM6, SAP30BP, RPS7, RPUSD2, TEDC2, MMAA, PREP, BIN1, TGM3, DAZAP1, ZDHHC18, POLDIP3, LYAR, SPG21, SLC8B1, RELT, SNRPB, BRAP, COA7, PSMD12, SLC7A11, MRM3, PDE2A, PRDX6, RAF1, PI4K2A, PHRF1, POPDC2, UBE2O, TIGAR, CTDP1, PSMB1, RPA1, CLPX, CD300LB, CHAC1, PEF1, RPAIN, CNTF, VAC14, SOCS7, DNAJB6, CCNO, TESK1, PTCD1, PROCR, ATG101, SNRNP70, MAK16, RPL31, ELP6, SDC4, SPSB2, AMD1, SMYD4, DOCK9, MAP3K11, HPDL, ERO1B, NLRP3, NUP35, SNX6, ELP5, EREG, CDNF, UBE2F, PNP, GCLC, PSMD7, CARS1, MRPS12, SLC25A39, CYB5A, BNIP5, PTCRA, RNF41, ADPRM, SMYD5, EIF2S1, PRELID3B, ST13, CRY1, MAP3K8, RAD23B, RPL27, RNF4, PCNA, PIP4K2A, CDCA4, ETF1, XPC, SLC25A38, PPP1R10, ING2, POLR2D, IFITM10, MGAT4B, RPS4X, RRS1, NOB1, RPL23A, CMSS1, MOCOS, PSMD5, PLCXD2, THAP4, MSANTD4, DEDD, RNF11, NUDCD3, SAP30, FAM174C, SLC2A1, AK6, GMPR2, PPP2CA, DAD1, BZW2, PARD6B, CADM4, ZXDA, TFE3, AMHR2, CIB1, AEN, PSMD2, FOS, PSMD3, HACD3, SOCS1, FGF21, POLR2L, GATAD2A, PRMT7, RPL19, UQCRQ, TRAPPC4, TDG, KPNA1, DHRS7B, MED31, TXNL1, UMPS, PSMD4, TRMT61A, TRIM69, PSMA3, GABPB1, EID2B, IL20RB, CEP85, UBN1, MCRIP2, DNASE2, ABCC4, GPATCH3, AIMP2, FGFR1, PRPSAP1, ZNF418, RIBC1, GPN1, ABHD13, PTGES2, THYN1, UPK1A, ULK1, PRTG, PTTG1IP, RPL8, UBE2J2, NDEL1, PTDSS1, SETD6, TXN, PPM1G, GON7, STRAP, H4C8, NGDN, JMJD6, MRPL22, MIF, PSMA2, TNFSF9, AMBRA1, RAE1, SAFB, RPAP2, TENT4A, RPS15, CCDC59, TRIM32, DIABLO, WFDC3, APEX1, RPUSD4, TRUB2, ATG5, WBP4, HSPD1, WDR70, SERPINA9, CLPTM1L, LENG1, ACOX1, BTG3, TMEM183A, RABGEF1, RXRB, GPN2, PLEKHM2, PPARD, PPP2CB, VCP, MEPCE, CASKIN1, PIAS4, DDX21, CILK1, TEF, ORMDL1, TFB2M, ZNF697, TWIST2, UBXN1, ANKRD9, TPRN, PYM1, FBXL15, SDHAF1, PIP5KL1, UBA52, MRPL16, SURF2, RPS8, STK35, HMGXB3, SNU13, USP7, LAG3, ASNS, GLRX3, NAA50, TPST2, CLN5, DHX29, FBXL22, EIF4H, MOAP1, COX7A2L, ALAS1, ATP23, TOPORS, EIF2B3, LIG4, HSPA14, PABPC1L, PHF7, TBC1D20, PCOLCE2, MTDH, MED17, GGCT, GPAT4, GTF2H5, WDR73, ATP6AP1, IRX5, RBMXL1, ZC3H8, NAGPA, RCAN1, RPP25L, RMP64, TBC1D2, CFAP74, TCIM, GBE1, CCDC137, NDUFC1, AMPD3, PDCD2L, AIFM1, H2AC18, FTSJ3, VWCE, ELFN1, GRWD1, PRDX3, ARFGAP2, MTHFD1, EIF3D, CNPY4, ABL2, NCBP1, ABTB2, SMCR8, FAIM, OSER1, TBCB, TEX14, REPIN1, CHAF1B, UTP23, KMT5A, VPS51, COMMD9, EPC1, SLC11A2, BLCAP, PHETA1, ZNRD2, CCT5, EIF3G, PCNX4, LRRC42, FASTKD5, COMTD1, NUFIP1, FHDC1, GTF2H1, UTP25, MXD1, PPIF, IFRD2, ATP6V0A2, MAPKAPK5, ANKRD33B, RPL23, L3MBTL2, PDCD7, SLC43A3, BAMBI, SSTR5, MGME1, RRAGC, ZXDC, TRIM28, VPS72, ARL8B, DDX52, PSMC4, LSM1, GTF2H4, TEX2, DIS3L, NKIRAS1, ILRUN, CCT6A, LYRM1, FOXJ3, MIEN1, FASTKD2, CACUL1, PHOSPHO2, ADI1, COX5A, ITGB1BP1, RPL13, GALNT11, CTSA, MEF2D, NUP62, RPL6, MAFK, MCM5, GNL1, POLR2A, UBE2T, NUBP2, GCC1, MED8, RASSF5, TRAPPC10, BDKRB2, IGF2BP2, GPRC5A, CRABP2, EFHD2, RPS16, ANKLE2, IGF2BP1, ELAC2, ARHGAP44, CCNE1, CHORDC1, LAMC2, SLC22A4, TYMP, DGKE, BEND3, MRPL45, LYSET, ATG4B, SPTBN4, SLC3A2, GPAT3, EID2, LRRC59, ETS2, SLC26A6, HSF2, RPL12, ATF1, GPR137B, UTP6, TOMM20, SLC25A37, MYH11, NTMT1, RCL1, PSMD9, GRB2, RAB5IF, ZBTB43, CDAN1, SLC25A44, TMEM158, ADSS1, SLC35F5, RNMT, DUSP6, ATP2A2, BHLHE40, DGAT2, RPS23, RHPN2, BCL10, CNOT9, RPLP1, ABCC1, PIWIL2, LETM1, STIP1, RPL24, PSMD6, ITGB2, ZFP36L2, CHKA, NMD3, PALS2, RBM19, RPL37A, PCMT1, DUSP16, SLC11A1, PITPNM1, RTF2, TAF13, RUVBL1, CBR1, DEPDC7, RGMB, ITPA, PSMC3, NOL11, SMAD1, RBM22, GUCD1, CBFA2T2, NFIL3, PCBP1, HGS, GCH1, GSTA5, NOP10, DDX54, IRX1, SNAPC2, AKIRIN2, FBXO6, RITA1, CRLF3, AXIN1, EMB, TAF12, PES1, ABHD5, UBXN4, PSMG3, COTL1, CD320, DERPC, MEAK7, MBD1, RPL38, CCNT1, CINP

Column: PTR-40-6154-s001.xlsx-Sheet1-Unnamed_164
Genes (415): CREG1, NAGPA, DGAT2, GRHL2, PTGS2, GSTA5, SLC20A1, TALDO1, ERO1B, AMDHD2, LAMC2, ERBB3, RELL2, DTX4, RAB33A, GASK1B, ZXDA, KCNAB2, KLHL21, PRDM9, TMEM202, MFSD1, GIPC2, DEDD2, NYX, GSTP1, GBE1, ZSCAN18, RAP1GAP, TDRP, VGF, AGRP, HMGA1, OBSCN, IL12RB1, TXNRD1, PHOSPHO1, MYH11, IL1A, SLC1A2, SLC39A6, SLC17A5, PARVG, PPP1R16B, GCLM, SRPX2, MMEL1, FOSL1, THEM6, CYB5A, KANSL2, ALDH3A1, ACSBG1, ARHGAP22, TTN, LRRC14B, RNF183, ASB4, NR1D1, GCLC, ANKRD33B, PMM1, PLET1, CNGA3, NPC1, PPP1R15A, CDH23, ITGB7, DUSP3, SLC22A5, DNAJA4, GRHL1, ABI3, CDCP1, COMTD1, ACOT13, REEP6, SYN1, CD93, PNPLA2, GSR, LGALS8, KRT8, LTA, ESAM, WFS1, RBM38, CCRL2, GPATCH3, SLC7A11, ABCC2, ALAS1, TCF23, ATP13A4, RHOBTB2, MMP13, CCL5, HPDL, GPRIN2, TBKBP1, ARHGAP44, GALNT11, CDKL3, EPB41, NWD1, ANGEL1, HSD3B7, AIG1, CFAP161, CYP2U1, LGR6, VNN1, PARD6B, LRRC24, HMGA2, ATP8A2, PLIN2, PABPC1L, GPAT3, WDR93, ITGA7, HFE, CHD7, AMIGO1, RSAD2, EPHX1, COPRS, CPM, PGD, TREML4, ARHGEF4, SLC11A1, ATP1A3, NOS2, SQOR, PIK3R5, FRAT2, ALS2, ABHD3, ATP6V1C1, FNIP2, ERC2, SLC10A3, SLC40A1, KRT76, PPCS, PRR7, TRIM29, VMA12, PDE2A, SLC22A23, TYMP, CBR1, TEX14, KCTD19, DUSP4, TRIM36, TLCD2, SLC25A33, CTSD, CLN5, SLC39A4, NID1, SLC66A1, ITGB2, SLC16A6, VAT1, GABARAPL1, SNX30, CHRDL1, SPTBN4, NEK10, APOLD1, TAF6L, PSMB3, CITED1, ELMO1, ELOVL4, NAV3, PTPRN, TIPARP, CSF1R, DUSP2, ALS2CL, ACOX2, MAOA, SNTA1, KLF5, USP39, ABHD4, UNC93B1, TMEM179, NIM1K, CD68, ABCC4, MMD, PLB1, CIAO3, RENBP, ATP6V0B, PCGF6, IFRD1, GP1BA, IL36G, PRICKLE4, SLC11A2, SLC23A3, ATF3, AMPD3, TECTA, CERS3, MAFF, GSTA2, HLF, LAYN, FGFBP1, SQSTM1, PROCR, HMGCS2, HSPA1B, DLGAP1, FLVCR1, DUSP9, CADM4, FAM171B, GAA, ANGPTL4, GPR137B, SEMA4D, DNAH2, PRDX1, CPT1A, IL17F, HDC, DNMT3L, AFG2B, OGDHL, INSL6, SGPL1, HKDC1, OSER1, CTSA, SERPINI1, ESD, CSRNP1, GSTA3, FLCN, IFITM10, LSMEM1, HTATIP2, NRXN2, DPP7, UBAP1, BEND6, CDPF1, ADGRA1, GSTA4, MCRIP2, LAPTM4B, IFIT2, GNPDA1, XDH, GSTA1, BAIAP3, CRY1, PEX11A, GAREM2, KANK3, TNFRSF21, ICA1, RAB43, ATP6V0E2, EID3, DNASE2, CELSR1, CD300LB, VWF, SLC16A10, UAP1L1, MMP10, RPUSD3, BLVRB, HSPA1A, SLC48A1, ACKR2, NECTIN1, TUBA4A, RAB20, INKA1, NHLRC3, GTF2H1, SLC16A5, MREG, LYSET, HEXB, RIBC1, ADH7, MFSD2A, GDNF, P2RY2, IER3, GLA, NKAIN1, LAMA3, LRRC8B, HSPB8, CBR3, CLN8, FTL, GET3, IGSF9B, USH1C, GCH1, MFAP3L, SOAT2, PRDX6, ATG9B, IFIT1, VPS37B, GPR19, OIT3, IL16, PADI2, CALR3, FUCA2, GPC1, SORCS2, PDE1B, HSPB1, BDKRB2, TMEM268, SHTN1, MFSD6, ANGPTL6, OLFM1, ENTPD5, PVR, CFAP74, EEF1A2, TCN1, TGM3, NEURL3, GSTM1, ELFN1, KRT16, SDCBP2, NLRC3, HEATR1, SLCO4A1, DENND5B, ALG1, MANBA, SSTR5, TBC1D2, CD300A, PRRG4, MRGPRD, HAVCR2, CGAS, EPS8, EFCAB6, ACOD1, SRXN1, EPPK1, SMCR8, ATP6V1D, MORN1, ZFAND2A, HVCN1, SLC38A7, GSTO1, GDPD1, ABCC1, BNIP5, MOCOS, NEU1, NRCAM, OSGIN1, CYSTM1, FGF21, RHEBL1, ALOXE3, CAT, CLBA1, NQO1, FBXO2, ASGR1, CILK1, DPT, CAMK2A, UPP1, PLIN4, LEPR, HSCB, BRME1, FAM13A, MROH1, TMEM158, ADSS1, VPS11, RND2, ATG14, GADD45A, HMOX1, SORD, PRTG, CNBD2, WFDC3, NR1D2, PLA2G4A, GRK1, HSPH1, CYP1A1, ATP8B3, PITPNC1

Column: PTR-40-6154-s001.xlsx-Sheet1-Unnamed_165
Genes (910): FAM107A, ANXA2, CALCRL, LTBP2, ASPM, APLN, ACTG2, CASP14, BGN, WNT4, IL18, SLC7A5, BAAT, ITGBL1, KLK10, MT-ND2, IGF2, TBXA2R, SORCS1, AXDND1, CELF5, FHL3, DCHS2, FHL2, TTK, PCLAF, KIF15, SERPINB8, SLIT2, HMMR, SAA2, SAMD5, COL27A1, LAMA4, MIS18BP1, XPNPEP2, MAP3K14, FZD1, ADAMTS2, IGFBP7, PRRX1, CHRD, APOBR, TRPV1, PROKR1, P4HA1, PGGHG, NPAS4, IFITM2, NEMP2, XBP1, PTMS, MSRA, MEGF6, TACC3, ITIH2, PRICKLE2, TPX2, TPM1, ANG, RASSF2, SPATA24, JAK3, SPACA6, REXO2, SAA1, EPHA4, ADD2, WT1, INHBA, SHROOM3, NPNT, DNM3, CIP2A, ADAMTS14, RAC3, SACK1D, TMSB10, TLR6, MPP2, H3C2, F8, MBLAC2, PSD3, NAB2, PLAC1, KDELR3, DLX2, E2F7, F5, KPNA2, GRK4, PHYHIPL, FBLN2, SMC4, ZFTA, ID2, ACTA1, ADAM23, SC5D, FLRT2, LRP2BP, ERRFI1, CACNA1A, CCNB1, RASL11A, KIF21B, ACTA2, IFI44, APOD, GLIPR1, TUBB3, PLAC8, ARHGAP33, ESYT2, LY6D, NOTCH1, ARHGAP20, FXYD1, KRT83, ADAMTS5, PRND, PLAU, NDRG1, MYL9, NUAK1, THRA, SH3TC2, SEMA3C, RAB27B, CDCA3, H2BC6, BCL11B, H4C9, OAZ3, LGALS2, PALLD, SH3RF2, MUC2, SAPCD2, SERPING1, IL13RA2, AGT, EFCAB3, LRRC17, CNN2, CLU, RRM2, ADAMTS16, LURAP1L, TIPE1, IGSF9, IZUMO4, PAPOLB, EPB41L4B, THBS3, PCYT2, TAGLN2, MARCKS, CDC25C, MSMO1, SHCBP1, SP100, PPP2R3A, SLC2A13, PID1, MXD3, HES1, H1-4, ADGRL1, GRIA1, RGS8, ANLN, FHL1, CPEB2, GNA14, SNED1, CENPA, POSTN, NRBP2, TPI1, TFAP2A, ANKRD44, DUSP23, IRF5, FAR1, IQGAP3, TNFRSF18, PRRG1, DACH2, APLP2, OAS2, PLSCR4, IL11, PGK1, DHCR24, MAPK11, CREB3L1, ADAMTS12, PCDHGA4, SV2A, DEPP1, PAX8, FASN, FBXW10, PRSS22, FBXO5, TG, PRSS27, FGFR3, DHCR7, SYNM, SMARCA1, ARNT2, LPIN1, KRT19, KLHDC8A, DLK1, CCNE2, STAT1, TRIM59, NUSAP1, NOD1, RFX2, CEP112, ACSL3, DNAAF3, CLDN2, TUBA1A, FADS2, FABP5, ARMCX4, VCAM1, FBLN1, FGF23, GYS1, HOXA2, PMVK, PDGFRL, CRISPLD2, TSPYL4, CXCL12, RNASE10, MOB3A, DLC1, APOBEC1, RGS5, NHSL1, BCORL1, CP, FAM162A, RGS2, EMC2, GPR39, EBF3, PTGER1, DIAPH3, SELENOP, PRSS23, LRRC75B, KIF20A, KIF4A, S100A10, CDH13, DLX1, HOXD3, ECSCR, BCL3, GAS2, SMC2, SERPINE2, PANK1, PAPPA, RBP2, GAPDH, CCDC89, COMP, SLC5A9, PDE8B, EGLN3, BNIP3, ANKLE1, TMEM255A, IRAG1, DDO, TLE2, ARHGAP11A, SULT1A1, ARHGAP19, MTSS1, P4HA2, TSPAN32, FOXM1, SPRY1, H1-3, ADGRE5, TNR, ARMC2, ARRDC4, AHR, KCNN3, CEBPD, KIF14, LNX1, NEIL3, COL11A1, LBH, ADAMTS9, MOSPD2, H2BC12, APP, STK40, MYL6, ARSJ, XAF1, TUBA1B, COL1A1, THBS1, OXR1, CHST3, FBN1, ANKRD37, CHN2, IGF1, USP18, BST1, CRIP2, SLC9A9, LRRC55, HOXA3, PLEKHG2, DUSP8, TMSB4X, FDFT1, DRAM1, NUF2, EPHB6, IRF7, P2RX3, PI15, S100A7A, ADAM12, RACGAP1, SPARCL1, ECT2, ISM1, ARHGAP29, SMOC2, CEACAM1, MKI67, SVEP1, OSR1, UHRF1, MFAP4, GDA, MAN1C1, SSBP3, DYNLL1, SQLE, ANXA8, TCF19, RIPPLY1, NREP, SORBS2, CCDC74A, NEGR1, MEIS2, PLK1, PI16, VEGFD, FDPS, TPM4, APOL6, PRUNE2, NSDHL, LCAT, PROB1, PPARGC1A, FZD4, RGS11, MARK1, KRT13, SMIM40, GLT8D2, FXYD3, SEPTIN11, SLC39A13, ATP1B2, MASTL, COPZ2, VCAN, SMTN, CDC20, ORM2, ID1, LFNG, PPL, ULBP1, PTX3, AOC3, ABCA9, HIGD1A, ID3, MMP28, TCF7L1, PDK1, FAM227A, COMMD10, RAB30, CROCC2, GPC3, H2BC4, LSP1, OSMR, UPK3B, NPPB, GGT7, FGFR2, ATP6V1G2, SLC10A6, TAFA5, NPPA, COXFA4L2, ORM1, NAALAD2, H3C14, PAPPA2, ILK, ALPK1, CXCL17, KIF20B, STARD4, ALOX5AP, PRX, PRELP, SGO1, ABCB11, ASPN, PRELID2, TIMP3, AQP1, ACAT2, NPY4R, ABI3BP, FNDC7, CBLN3, ARHGEF15, INSIG1, P4HA3, NCALD, RASSF4, GBP2, DPEP2, KIRREL3, UGGT2, IDI1, OSTN, MAN2A1, HGF, CDH11, H2BC8, CDO1, WNK3, A4GALT, NR1D1, BIRC5, PCDHGA11, GPC6, PSMB9, FNDC1, TLCD3B, PRR11, GULP1, EFNB2, NUAK2, GRB14, DGKI, PDLIM5, WFDC12, TM7SF2, SLC12A2, MYLK, CDON, IFITM1, CNGA2, BORA, HEY1, PRKAG3, TGFB1I1, EGLN1, SLIT3, GEN1, PKNOX2, CASP12, GSTT1, UBE2L6, CXXC4, SPIB, DEPDC1, ZAN, MAGED2, GRAMD2A, H2BC9, KNSTRN, MMP9, MAPT, CENPE, CCL20, NR2F2, GLIPR2, NHSL2, CAV2, MAP2, HP, NOG, TROAP, GBGT1, PDE1C, CDCA8, PCDHB13, ZFPM2, PTPRF, E2F8, KLHL33, CYP2S1, ACOT11, PRR22, PREX2, ANKRD1, CCN2, PALM3, GFRA1, CD248, CARNS1, ELOVL6, TLR1, STARD10, RTL5, MVK, FSTL1, CKAP2L, EFNA5, PDE4B, IFITM3, HTRA3, VGLL3, AP1S2, NR4A2, VIM, RBMS3, CLVS1, KLK14, BUB1B, JAG1, OLFML3, PLEKHA4, S100G, SMAD6, TK1, NCKAP5, HMGCR, MID1, LGI4, APBA1, ATOH8, SOCS2, ADGRA2, GPER1, FN1, SYN3, H1-2, PCDH19, PCDH18, COL1A2, MAP2K6, CHST2, RBP1, SKA2, GRIN3B, KCNK3, MTSS2, DENND2D, SLFN5, MAF, FKBP14, LIPG, ADAM19, LSS, MYL4, GNB4, FSCN1, ITGA1, CCNA2, NEK8, DCN, CLDN19, STC1, LLGL2, H2AC6, CDKN3, CERS4, HOXC13, PILRA, ESCO2, GLIS2, BMAL1, ADGRD1, NIBAN1, ARHGEF39, CRIP1, GPR17, VDR, CCDC17, S1PR1, KRT81, HAS2, WDR72, PDZK1IP1, HOXD4, PPP1R3C, PDE1A, TRPS1, PHF19, LMNB1, AMOT, CHADL, GBP3, RTL1, SPC25, TMEM86B, SOD3, PCDHGA2, PRC1, SERTAD1, KIF18A, PCDHGB1, CLIP4, SLAMF8, PCOLCE2, DCLK1, VEPH1, CENPM, MYADM, GPR88, ENO1, LAMB3, GJB5, GP1BB, PNLDC1, ANGPT1, SUB1, TUBB2B, SEMA6D, CREB5, KIF2C, MYO9A, HMGCS1, RAB27A, JUNB, UNC13C, FST, STON2, IL6, STEAP4, SCRN1, CAMP, GALE, COL5A2, SUSD2, SPA17, CEP55, TNC, RSU1, EGR2, KIF11, GDPD2, ACLY, ESR2, KRT7, EDN1, SPARC, DIRAS2, SLC1A3, SGCD, TUBB, MND1, TLR3, DDI2, AACS, SCN7A, TMEM45A, NPAS3, CSRP1, LACC1, NLRP2, ANXA1, SAMD9L, PANK3, SAP25, PCDHGA8, PFKL, TNFAIP6, CD53, WNT6, ENOX1, MINDY2, GREM2, ARHGAP18, SLC17A9, ZBTB16, G2E3, SELENOW, PLCB4, PTPN13, CCDC80, STMN1, GRPR, GREM1, NCAM1, SNAI1, OXCT1, COL3A1, SLC16A4, CYB561, FOXO6, CALU, ANKRD35, LMOD1, SSC5D, DHRS9, PAPSS2, KRTCAP3, H4C11, H4C4, KLF6, FILIP1L, PTN, HSD17B7, DRP2, THPO, ID4, LBP, UBE2C, SUSD1, LDLR, CLEC2D, EPM2A, C4B, PCDHGA9, CDCA2, CYB5R3, HMGN5, FADS3, SLC16A3, TIMP1, PCYT1B, KLF12, AURKB, NUP210L, LXN, DACT1, ABRACL, THY1, GLI1, CDHR1, FAM114A1, NR2F6, BDNF, PCDHGC4, BAIAP2L1, CCNB2, ARF4, LRR1, CYP4B1, HNRNPH1, FMOD, NPR3, LDHA, TSPAN2, COL6A5, BAHCC1, ERG28, COL28A1, ACSS2, FBLN5, CTXN1, DNAJC22, UNC13A, KRT15, NTRK3, SKA1, OMD, TNMD, PLA2G4C, THSD7A, CD46, CENPT, GPR173, CSRP2, FKBP1B, TGFBI, CHST12, SOX9, DQX1, FZD5, EBP, PCOLCE, SFRP2, LIFR, PIPOX, ZMAT1, TBC1D8B, SH3BGRL, EBF1, BASP1, CYP11B1, H2BC13, CDKN2C, LCTL, SDC3, IL1R1, NPY1R, ABCG4, MMAB, H2AC11, SOCS3, SPATA1, COL4A6, ARHGAP31, LCN2, TSC22D3, TRABD2B, BUB1, ZBP1, TBX15, BNC1, PARM1, MECOM, IL1RN, ALDH1L2, PYROXD2, NEXN, KIF22, GPR35, S100A11, TUBB6, GPC4, ANXA6, PAQR4, ADAMTS6, TUBA1C, H2AX, OGN, CENPF, LGALS1, AMOTL2, GBP4, TCF4, PLP2, OLFML2B, MCAM, CCN1, PWWP3B, CALML4, FAM135B, KNL1, RASGRP3, ADCY1, CAV1, CD34, CISH, GGT6, C3, TRAF3IP3, SPP1, GALNT18, LPAR4, RRAS, FMN1, PRICKLE1, NFIB, LIMS2, CENPP, TMEM198, KIF23, TRPV2, PIF1, ZMYND15, GPHA2, GPX1, PLSCR2, RTN4RL2, SEMA3F, S100A4, SSBP2, PLXNA4, ADAMTS1, TNNI3, CCL11, PIMREG, PSD4, AURKA, EGR1, MFAP5, HTRA4, EHF, CSGALNACT1, TAGLN, SPON2, MVD
